Gene lists read by software from the paper's tables and supplementary files (Rummagene). Names were converted to human gene symbols, whatever the organism studied; row order is not kept.

Genes (19): CDA, TPST1, VRTN, BCAR3, SIX3, PODXL, ITPRIPL2, RHBDF2, GMDS, PSMA1, LNX1, SPG7, KCNN4, VWF, ANK1, BIN1, TMEM18, TPRG1, PCNT
Column: v1.xml-TABLE_1-Unnamed_3

Genes (11): PODXL, SH3PXD2A, NR1D1, KCNN4, PCNT, GMDS, RHBDF2, TMEM18, TPST1, SPG7, BIN1
Column: v1.xml-TABLE_2-Nearest_genes

Paper: PMC9922334
